Paper: PMC12770936
Gene lists read by software from the paper's tables and supplementary files (Rummagene). Names were converted to human gene symbols, whatever the organism studied; row order is not kept.

Column: ccr-24-0651_supplementary_table_s1_suppts1.docx-0-Point_Mutations_and_InDels_Complete_or_Critical_Exon_Coverage_in_74_genes
Genes (13): BRCA2, ARID1A, BRAF, BRCA1, ARAF, AR, ALK, AKT1, CCND2, CCNE1, APC, ATM, CCND1

Column: ccr-24-0651_supplementary_table_s1_suppts1.docx-0-Point_Mutations_and_InDels_Complete_or_Critical_Exon_Coverage_in_74_genes_1
Genes (13): ESR1, CDK6, CDK12, CTNNB1, EGFR, CDK4, DDR2, ERBB2, CDKN2A, FGFR1, FBXW7, EZH2, CDH1

Column: ccr-24-0651_supplementary_table_s1_suppts1.docx-0-Point_Mutations_and_InDels_Complete_or_Critical_Exon_Coverage_in_74_genes_2
Genes (13): KIT, JAK3, FGFR2, GNA11, FGFR3, IDH1, HRAS, GATA3, JAK2, GNAS, IDH2, HNF1A, GNAQ

Column: ccr-24-0651_supplementary_table_s1_suppts1.docx-0-Point_Mutations_and_InDels_Complete_or_Critical_Exon_Coverage_in_74_genes_3
Genes (13): MAPK1, MLH1, KRAS, MYC, MTOR, MAP2K1, MAP2K2, MET, NOTCH1, NF1, MPL, NFE2L2, MAPK3

Column: ccr-24-0651_supplementary_table_s1_suppts1.docx-0-Point_Mutations_and_InDels_Complete_or_Critical_Exon_Coverage_in_74_genes_4
Genes (13): NRAS, RET, PTEN, PTPN11, NTRK3, NTRK1, PDGFRA, RHEB, NPM1, RHOA, RAF1, PIK3CA, RB1

Column: ccr-24-0651_supplementary_table_s1_suppts1.docx-0-Point_Mutations_and_InDels_Complete_or_Critical_Exon_Coverage_in_74_genes_5
Genes (9): VHL, ROS1, STK11, TERT, TP53, TSC1, SMAD4, SMO, RIT1
